Source: Rummagene, which extracts columns of genes from supplementary tables. Genes are given as human symbols even where the study used another organism, and not in the table's order.

Genes (7): F2, ATP5PF, F3, F8, F7, F5, F9
Column: v1.xml-Table_5-Unnamed_0

Paper: PMC13665345
